Gene lists read by software from the paper's tables and supplementary files (Rummagene). Names were converted to human gene symbols, whatever the organism studied; row order is not kept.

Genes (7): KRAS, NRAS, PSMD1, PTPN11, RAF1, RPS5, SOS1
Column: oncotarget-08-2890.nxml--ID
Caption: determined the mRNA expression of 9 genes associated with the top 10 CGIs (Table **2**)  Top 10 CpG islands significantly hypermethylated in tumors compared to paired non-tumorous tissues of 12 stage-I LADC casesGene nameDPP6DDX25ZNF577FEZF2PEAR1MEIS2TRIM58C12orf42PTPRN2

Genes (9): C12orf42, DDX25, DPP6, FEZF2, MEIS2, PEAR1, PTPRN2, TRIM58, ZNF577
Column: oncotarget-08-2890.nxml--Expression_status_of_CpG_island-related_gene

Genes (221): A1BG, ACTN1, ADAM23, ADAMTS8, AGR2, ANGPTL4, APOL6, AREG, ARSI, BCAN, BMP4, BMP6, BMP7, C1QL4, C1QTNF1, C2orf72, C6orf58, C8G, CA2, CALCA, CCBE1, CCK, CCL2, CCL20, CCN1, CCN2, CCN5, CD14, CD163L1, CD44, CDA, CEACAM3, CELA1, CFHR2, CGB2, CGB7, CHRDL2, CLEC11A, CMA1, CMTM1, CMTM3, COCH, COL11A2, COL16A1, COL17A1, COL18A1, COL1A1, COL20A1, COL22A1, COL4A1, COL4A2, COL4A4, COL5A1, COL5A2, COL6A1, COL6A2, COL7A1, COL8A1, COL8A2, CP, CPAMD8, CRISPLD2, CSF2RA, CST1, CTSB, CXADR, CXCL1, CXCL14, CXCL16, CXCL3, CXCL5, DEFB1, DEFB4A, DKK3, DMKN, EDIL3, EDN1, EDN2, ENTPD2, ERBB3, F2R, FAM20A, FBLN1, FBLN5, FCGBP, FGA, FGB, FGF2, FGFBP1, FGL1, FJX1, FLNA, FOLR1, FST, FSTL1, FSTL4, GAL, GAST, GDF1, GDF11, GDF15, GGH, GLIPR1, GLIPR2, GNGT2, GPC6, GPHA2, GPX7, GSN, HAPLN3, HEG1, HHIPL1, HMCN1, HMOX1, HMSD, HSPG2, HYAL1, IGFBP4, IGFBP7, IGFL2, IGFL3, IL11, IL17D, IL18, IL32, INHBB, INSL4, ISM1, ITGBL1, KAZALD1, KIRREL3, KIT, KITLG, KLK6, KLK8, LAMB3, LAMC2, LFNG, LGALS3, LHB, LIPH, LOXL1, LOXL2, LOXL3, LOXL4, LRG1, LRP2, LSR, LTBP1, LTBP3, LY6G5C, LY96, LYNX1, MDK, METRN, MFAP5, MFGE8, MMP2, MMP7, MSR1, MUC13, MUC5B, NCAM1, NECTIN4, NGF, NID2, NMU, NOG, NOTCH2, NPNT, NPPB, NRP1, NTN4, NXPE3, ODAPH, OLFML1, OLFML2A, OLFML3, OMD, PCSK5, PCSK9, PI3, PLTP, PODNL1, PON2, PRSS3, PTX3, RBP4, RELN, SCG5, SERPINE1, SFRP1, SLIT3, SLPI, SPINT2, SPOCK1, SPON2, ST3GAL2, ST3GAL4, TAFA3, TCN1, TFF1, TFPI2, TG, TGFB1, TGFB2, THBS1, THSD4, TIMP2, TMEM25, TNC, TNFSF9, UBD, UCN2, VASN, VWA1, WNT5A, WNT7B, XYLT1, ZG16B, ZP1
Column: oncotarget-08-2890-s003.docx-0-Gene_name
Caption: score 5.58, suggesting that TRIM58 might contribute to cell-cell and/or cell-ECM adhesion (Table 3, **Supplementary Table S3**)

Paper: PMC5356850
